Paper: PMC12435850
Source: Rummagene, which extracts columns of genes from supplementary tables. Genes are given as human symbols even where the study used another organism, and not in the table's order.

Column: jci-135-193521-s270.xlsx-Antibodies-Target
Genes (15): VCAM1, SELL, PTPRC, NCAM1, CD8A, CD19, ITGB1, PDCD1, CCR7, CD14, HAVCR2, CEACAM8, TIGIT, CD4, CD44

Column: jci-135-193521-s271.xlsx-Figure_S11A_left-gene
Genes (598): SYNRG, NOTCH2, DGKZ, CCDC85B, ERAP2, PGLS, XRCC5, PAK1, CLEC2D, CD53, SPN, MICOS10, LITAF, UBXN11, IFITM3, CD3G, MAFB, ITM2A, CD96, RAB31, ATP6V1B2, CPPED1, ZNF428, APOBEC3G, RNASET2, LGALS3, GOLGA4, BTN3A1, TBXAS1, TGFBI, MARCHF1, CD3E, CMC1, TUBA4A, PRKCQ, NICOL1, STXBP2, GRK2, CD99, BLVRB, MACROH2A1, CTSW, LIME1, TYMP, ARHGAP15, RASSF2, KIF2A, ARAP2, IK, GZMM, SYNE1, PAXX, CHST12, MT-ND4L, ACAP1, MS4A7, NPM1, LTA4H, IL2RB, C19orf38, LBH, WARS1, DDX24, SASH3, DIP2A, EZR, RAD21, LYST, CD3D, FYN, MS4A6A, RNF130, PYHIN1, MLLT6, GPCPD1, WIPF1, IL32, FGFBP2, CCSER2, ASAH1, CIRBP, PRMT2, PTPRA, LYN, FKBP1A, RHOF, MICOS13, CTSD, MNDA, HLA-F, LMAN1, HMOX2, SERPINA1, GPRIN3, SLC38A1, AP1S2, PRKCH, RBM39, IDH2, NAMPT, EHBP1L1, CXCR3, CD47, YWHAZ, IKZF3, HSP90AA1, PEBP1, CD55, TSPAN32, TIMP1, EMILIN2, IL16, TNIK, ZFP36L2, UBE2D1, NCF2, FOS, SPTBN1, ESYT1, SPON2, EVL, DDX17, BTN3A2, PPP3CC, GCC2, CDC25B, CD247, MZT2A, CTSC, CNPY3, SPTAN1, SPINT2, N4BP2L2, NADK, MYADM, GIMAP7, GTF3A, SRSF10, SYK, CCND3, HLA-DQB1, LRRC25, TRAF3IP3, RORA, QKI, TNFSF13, SH2D1A, SLC16A3, PLEK, TC2N, RASGRP1, SMCO4, PLAAT4, GLRX, BLOC1S1, H1-3, RAB32, RNF19A, ARF6, CEBPB, RASSF1, PRPF38B, ITGB7, SF1, TOMM6, TGFB1, CRTAP, CD2, MBP, ZNF800, EML4, ARL6IP1, FCGR2A, AGTRAP, TCF7, ADA2, ZFAND5, IFI30, PRKACB, AP2S1, LCP2, CD36, TECR, MAP3K11, MAP3K1, NPC2, THEMIS, CAMK4, ARHGAP25, CCT3, YWHAQ, ALDH2, IKZF1, ITGAL, GCA, ATP6V0B, ICAM3, GNS, JAK1, NCF1, PTPN7, S1PR4, EIF4EBP1, CPVL, PECAM1, SNX10, SP140, SH3BP5, HLA-DRA, ALOX5, DMXL2, MT-ND6, LDHB, ARPC5L, BACH1, CD302, MAPRE2, PPT1, CAPG, ZAP70, PARP1, OFD1, TMEM109, TMC6, ATM, PLAUR, PCSK7, LGALS2, CCDC88C, PRKCD, NUCB2, RBL2, LAT, SRSF7, TRMT1, GPR65, VCAN, IL10RA, GRINA, STX11, ABLIM1, TMC8, AAK1, SLFN5, RAB11FIP1, TALDO1, PIK3IP1, CSF3R, PRF1, SYTL1, PDIA3, PBXIP1, PILRA, SYNE2, LILRB2, NAP1L4, SKAP2, SLC7A7, LYZ, EPC1, CTSB, FCN1, RASAL3, THRAP3, TUBB, TUT4, SEPTIN7, ETS1, TCIRG1, KLRD1, TMEM204, CASP8, GNAQ, EMB, ADD3, CTSH, STK4, ABHD17A, BIN2, CD81, EFHD2, XRCC6, LYAR, CNN2, CLEC12A, BID, PIM1, NDUFA11, CIMAP1B, NOP53, HSPA8, SAT1, TSEN54, PNRC1, TTC14, NUP214, RAC2, NUMB, GSTO1, CAPN2, TOM1, PLEKHO1, CYBB, BIN1, TMCO1, PGD, URI1, CLEC2B, IFITM1, SSBP4, MED13L, CARD16, MGAT4A, PDCD4, CD8A, CLEC7A, ETV6, FCGRT, CCL4, TNFSF13B, SEPTIN1, LILRA5, SEMA4D, ODF2L, LST1, SRSF2, CSTA, ARL6IP5, GYPC, PXN, KLF2, CD8B, SNRPN, TRAPPC5, DDX6, BLVRA, GZMH, MAP4K1, MEF2C, IL7R, ADGRG1, CDC42SE2, TLE5, RHOH, RUNX3, PLEKHF1, NDUFB1, CFP, EIF4B, ITGB1, KHDRBS1, BCL11B, FKBP11, UBE2R2, MPHOSPH8, EIF4A2, RASA2, HNRNPA3, RIN3, DUSP6, PPP2R5C, DHRS7, C12orf75, HCST, CRBN, MAT2B, CBLB, SRSF11, MX2, FCER1G, DSTN, ADH5, TBX21, FCMR, BCL2A1, OCIAD2, C1orf162, NKG7, H1-4, CCNY, VMP1, TYROBP, KRT10, ITGA4, CST3, SAMD3, NLRC3, SLC11A1, GPX4, ATRX, DNAJC1, RAP1B, PNISR, KCTD12, SOD2, MEGF9, G3BP1, PARP8, CCL5, FCRL6, CST7, RABAC1, ANXA6, KLRG1, SKAP1, SUN2, DHX36, CCND2, C12orf57, CD6, HRH2, PTPRE, SDCBP, PTTG1IP, CYFIP2, RXRA, TNFAIP2, SULT1A1, SH2D2A, PTGER2, SCML4, ID2, MRFAP1L1, HERPUD2, COTL1, PRRC2C, FAM107B, APLP2, CEBPD, NINJ1, NHERF1, XBP1, PSIP1, TPST2, TAGAP, ATP2B4, CSF1R, CTSS, SFXN1, GBP5, PLXDC2, JAML, SPI1, P2RY8, AIF1, TSPO, SIT1, SYNGR2, CD5, MT-ND5, TAP1, PPM1K, GRAP2, HMGN1, CFD, ADISSP, ZNF385A, HSPA5, TMEM205, THEMIS2, CENPC, ISG20, FPR1, SEPTIN6, OPTN, HCK, IFNGR2, PTPRCAP, CD69, SYTL3, ATP6V0D1, NUCKS1, CD52, TGFBR3, LRP1, OXNAD1, CD320, ITK, STOM, RBIS, CMPK1, BUB3, RESF1, RAB29, LY86, BRI3, TERF2IP, MATK, TKT, BATF, ARHGEF1, HSP90B1, RGS2, CUX1, GNLY, S1PR5, MPEG1, DENND2D, RNF167, UBB, MT-ATP8, ATG16L2, KLRB1, IGSF6, SPOCK2, LY9, LGALS9, GZMB, GPR174, LILRB3, AOAH, HLA-DMA, CCDC107, CALR, PPP1R18, LPXN, CX3CR1, PIK3R1, TAF7, HOPX, GATA3, RNF125, PIM2, CTSZ, OAS1, NCOR2, IL17RA, PLEC, PLBD1, ZRANB2, ANXA2R, PRAM1, ATP5PO, CD14, EIF4A1, LCK, CMTM7, APMAP, PYCARD, LILRA2, ABI3, CXCR4, GRN, FGL2, S100A9, GNG2, STK17A, EPB41, PCM1, NAGK, PTPN4, DPYD, MYBL1, HLA-DMB, CISH, NCF4, SRP9, BTG1, SIGIRR, CD7, LNPEP, LSM14A, DDIT4, MED10, FNBP4, BNIP3L, POU2F2, SEPTIN9, PTPN22, ATG3, HNRNPF, RASA3, RPA2, PRDX2, TNFSF10, TBC1D10C, ARL4C, APOBEC3C, BSG, S100A8, GZMA, S100A12, DUSP1, STAT4, HSBP1, IL2RG, ZBTB38, ATP2A3, ARAP1, FLT3LG, NOP58, CALHM6, LUC7L3, NFATC2, PCED1B, CD68, S1PR1, CYTIP

Column: jci-135-193521-s271.xlsx-Figure_S11A_right-gene
Genes (306): MT-ATP8, ANXA2, LYZ, KLRD1, IGBP1, ITSN2, CAST, RBIS, TRADD, PGK1, RHOG, TRAF3IP3, NCOA4, ZFP36L2, ITGB1, RNF149, ACTR2, TSPAN14, WASF2, SAT1, CELF2, EFHD2, BTG2, IL7R, ROCK1, TPM4, MACROH2A1, PCM1, IL17RA, HP1BP3, TTC39C, PNISR, WNK1, RSL1D1, VSIR, MICOS13, ANXA1, CD8B, MT-ND2, CHD1, CDC42EP3, OSBPL8, IRF1, ATP2B1, MAT2A, SP110, DPYD, DYNC1H1, ATP5PD, YWHAH, PLEC, CRIP1, TMEM50A, TKT, EMB, LTB, CTSW, CRTAP, CYLD, SRRM2, TGOLN2, HLA-DRA, HADHA, S100A8, MPHOSPH8, RBM25, TALDO1, CTSS, TNFSF10, ANKRD12, TAX1BP1, CSK, BCLAF1, NOP53, EPC1, LNPEP, LCP1, STK17B, MCUB, DDX21, TLE5, MICOS10, TMEM123, MCL1, GLIPR2, FYB1, VPS13C, LIMS1, ACAP2, CD44, PRP4K, VMP1, CYTH1, FBXL5, TMED5, GLG1, CST3, SYNGR2, TIMP1, MYH9, STK4, CORO1B, CAPN2, CMTM7, NPC2, MT-ND5, PRKAR1A, SH3BP5, RPN2, SFPQ, TUBA1B, PHF3, RNH1, MTDH, AP1S2, PRDX1, SERP1, TSPO, PPM1G, GNB2, DOCK8, TAOK3, SEMA4D, NKTR, CEP350, KLF6, SF3B2, TRAM1, YY1, HNRNPU, RBMS1, LGALS1, CD4, SMCHD1, HM13, ZRANB2, EIF3H, CIAO2B, PLAAT4, STAT3, RNASET2, KLF3, FMNL1, ANP32B, NDFIP1, ARID4B, PYCARD, TAGAP, IL6ST, ADD3, VAPA, IK, IL10RA, TNIP1, MAN2B1, CAPZA2, CD6, MT-ND6, LCP2, RSRP1, TNFRSF1B, MBNL1, NICOL1, AHNAK, ADAR, SH3KBP1, ATP5F1B, GSTK1, SMARCA2, LUC7L3, TMEM219, FLI1, MYO1G, PSMD11, CD47, PAG1, RAB10, NFKBIA, SEPTIN9, VCL, PRPF8, VPS36, RTN3, EML4, FKBP5, HNRNPH3, S100A11, CAPZA1, ADAM10, CD164, PBXIP1, USP3, ITM2A, H1-4, LRRFIP1, DBNL, STK10, TXN, S1PR4, CSDE1, NAP1L1, ZFP36L1, MSN, GDI2, CANX, USP15, ARPC5, SCAMP2, BAZ1A, KLRK1, HNRNPUL1, IQGAP1, ACADVL, PAK2, DEK, TPM3, TLN1, NCKAP1L, EIF4G2, PHIP, CTSB, MOB1A, ATP1A1, USP10, HEBP2, SYNCRIP, JMJD1C, APBB1IP, NAAA, EIF3A, ARGLU1, RBM3, SELPLG, MDFIC, SNRPD3, C1orf162, IKZF1, SEPTIN6, SAMHD1, PRPF38B, SEPTIN7, PSIP1, MT-ND1, CALR, NR3C1, DIAPH1, RCSD1, RAB2A, SF1, GLIPR1, ITGA4, CMTM6, TRAT1, EVI2B, TTC14, FLNA, S1PR1, TRIR, RBM39, TMBIM6, CAPRIN1, RPS27L, SEC11A, RILPL2, EIF2S3, MTPN, CAP1, ARF1, KHDRBS1, SF3B1, COTL1, DDX17, INPP4B, ARHGAP30, AQP3, RGS19, SMARCC2, EIF4B, SRSF2, GRB2, GLUL, TOMM6, PSAP, GCC2, CD7, PRRC2C, PLP2, KIF5B, STAT1, TRIM22, CD5, SCAF11, PKM, RESF1, NCF1, DYNLRB1, SEPTIN1, ARF6, ENO1, ARL6IP5, NECAP2, EID1, AKAP13, ANXA5, S100A9, NSD3
